Paper: PMC5645854
Gene lists read by software from the paper's tables and supplementary files (Rummagene). Names were converted to human gene symbols, whatever the organism studied; row order is not kept.

Column: 13148_2017_Article_413.nxml--Symbol
Caption: downstream genes of miR-335 involved in gastric cancer progression. The mRNA expression profile of 6**2**  Deregulated genes involved in metastasis and tumor invasion in cells transfected with miR-335 mimic and inhibitorALDH3A1CDH11CLDN7COL4A2CST7CTGFCTSKHIF1AMMP7MYCNEDD9NF2PDGFAPLAURRUNX1SPP1TGFB1TIMP1TIMP2
Genes (19): ALDH3A1, CCN2, CDH11, CLDN7, COL4A2, CST7, CTSK, HIF1A, MMP7, MYC, NEDD9, NF2, PDGFA, PLAUR, RUNX1, SPP1, TGFB1, TIMP1, TIMP2
